Source: Rummagene, which extracts columns of genes from supplementary tables. Genes are given as human symbols even where the study used another organism, and not in the table's order.

Genes (283): ABCC1 ABHD12 ACACA ACACB ACO1 ACSF2 ACSL1 ACSL3 ACSL4 ACSL5 ACSL6 ACVR1B AHCY AHCYL1 AIFM1 AIFM2 AKR1C1 AKR1C2 AKR1C3 ALDH3A1 ALDH3A2 ALOX12 ALOX12B ALOX15 ALOX15B ALOX5 ALOXE3 ANGPTL4 ANO6 ARF6 ATF3 ATF4 ATG13 ATG16L1 ATG3 ATG4D ATG5 ATG7 ATM ATP5MC3 AURKA BACH1 BAP1 BECN1 BID BMAL1 BRD4 CA9 CARS1 CAV1 CBS CCL5 CD44 CDH1 CDKN1A CDKN2A CDO1 CGAS CHAC1 CHMP5 CHMP6 CISD1 CISD2 COQ2 CP CRYAB CS CTSB CXXC1 CYBB D2HGDH DECR1 DLD DNAJB6 DPP4 DUOX1 DUOX2 EGFR EGLN1 EGLN2 EHMT2 EIF2AK2 EIF2AK3 EIF4A1 ELAVL1 EMC2 EMP1 ENPP2 EPAS1 ERN1 FADS2 FANCD2 FBXL5 FBXW7 FDFT1 FH FLT3 FOXM1 FTH1 FTL FTMT FXN G6PD GABARAPL1 GABARAPL2 GABPB1 GCH1 GCLC GCLM GDF15 GFER GLS2 GLUD1 GOT1 GPX4 GSS HBA1 HDDC3 HELLS HIC1 HIF1A HILPDA HMGB1 HMGCR HMOX1 HNF4A HNRNPA1 HRAS HSBP1 HSF1 HSPA5 HSPA8 HSPB1 IDH1 IDH2 IDO1 IFNG IREB2 ISCU ITGA6 ITGB4 ITGB8 JUN KDM3B KEAP1 KRAS LAMP2 LATS1 LATS2 LONP1 LPCAT3 LPIN1 MAP1LC3A MAP1LC3B MAP1LC3C MAP3K5 MAPK1 MAPK14 MAPK3 MAPK8 MAPK9 MAPT MDM2 MDM4 MFN2 MIF MIOX MPO MT1G MTDH MTF1 MTOR MUC1 MYB MYC NAA38 NADK NCOA3 NCOA4 NEDD4 NF2 NFE2L2 NFS1 NOX1 NOX3 NOX4 NOX5 NQO1 NR5A2 NRAS OTUB1 PANX1 PANX2 PARK7 PAX3 PCBP1 PCBP2 PEBP1 PGD PHKG2 PIK3CA PLIN2 PLP1 PML POLG POR PRC1 PRDX1 PRDX5 PRDX6 PRKAA1 PRKAA2 PRKCA PRNP PROM2 PSAT1 PTGS2 RAB7A RB1 RELA RNF113A RNF20 RPL8 SAT1 SAT2 SCD SCP2 SESN2 SIAH2 SIRT1 SLC11A2 SLC1A5 SLC2A14 SLC2A4 SLC38A1 SLC39A14 SLC39A8 SLC3A2 SLC40A1 SLC7A11 SMAD3 SMPD1 SNX4 SOCS1 SOD2 SP1 SQLE SQSTM1 SRC STAT3 STEAP3 STING1 STMN1 STYK1 TF TFAM TFAP2A TFAP2C TFR2 TFRC TGFBR1 TLR4 TMBIM4 TNFAIP3 TP53 TP63 TPD52 TXN ULK1 ULK2 USP7 VDAC1 VDAC2 VDAC3 VDR VHL WDR76 WIPI1 WIPI2 YWHAE YY1AP1 ZEB1 ZFP36
Column: Table2.XLSX-Sheet1-Supplementary_Table_2_List_of_ferrotosis-related_genes
Caption: Click here for additional data file

Genes (2288): A2ML1 A4GALT AADAC AAMDC AARD ABAT ABCA8 ABCA9 ABCC9 ABCG2 ABCG5 ABCG8 ABHD17A ABHD4 ABHD5 ABHD6 ABHD8 ABI3BP ABL1 ABLIM1 ABLIM3 ABTB3 ACAA1 ACACB ACADM ACADS ACADSB ACADVL ACAT1 ACBD4 ACE ACE2 ACER1 ACER2 ACKR1 ACKR3 ACKR4 ACO1 ACO2 ACOT1 ACOT11 ACOT2 ACOX1 ACOX2 ACOX3 ACP3 ACSF2 ACSL5 ACTA2 ACTC1 ACTG2 ACTN1 ACTN2 ACTR1A ACTR1B ACY1 ACY3 ADA ADAM33 ADAMTS1 ADAMTS15 ADAMTS8 ADAMTSL1 ADAMTSL3 ADAMTSL4 ADARB1 ADCY5 ADCY9 ADCYAP1R1 ADD1 ADH1B ADH1C ADH4 ADH7 ADHFE1 ADI1 ADISSP ADRA1D ADRB2 ADTRP AFF3 AGMO AGTR1 AHCYL1 AHDC1 AHNAK AHNAK2 AIF1L AJM1 AK3 AKAP12 AKAP19 AKAP6 AKR1B10 AKR1B15 AKR1C1 AKR1C2 AKR1C3 AKR7A2 AKR7A3 AKT3 AKTIP ALAD ALDH2 ALDH3A1 ALDH3A2 ALDH3B2 ALDH6A1 ALDH9A1 ALDOB ALDOC ALKBH7 ALOX12 ALOX15B ALPI AMFR AMOTL1 AMPD1 AMT AMTN ANAPC16 ANG ANGPT1 ANGPTL1 ANGPTL4 ANGPTL6 ANGPTL7 ANK2 ANKRD35 ANKRD37 ANKRD40CL ANKRD65 ANKRD9 ANO10 ANO5 ANPEP ANTXR2 ANXA1 ANXA10 ANXA6 ANXA8 ANXA8L1 AOC1 AOC3 AP1S2 APBB1 APOA1 APOA4 APOB APOBEC1 APOBEC2 APOC3 AQP10 AQP11 AQP3 AQP4 AQP7 AR ARB2A ARC ARG2 ARHGAP10 ARHGAP24 ARHGAP6 ARHGDIG ARHGEF25 ARHGEF26 ARHGEF37 ARHGEF4 ARHGEF9 ARID5A ARL2BP ARL3 ARL4D ARLN ARMCX1 ARMCX2 ARRB1 ARRDC4 ARSA ASAH2 ASAP3 ASB11 ASB2 ASB5 ASB8 ASPA ASPDH ASPG ATF3 ATF4 ATG4D ATG9B ATOH8 ATOSA ATOSB ATP12A ATP13A4 ATP1A2 ATP1B2 ATP2A3 ATP2B4 ATP4A ATP4B ATP5F1A ATP5F1D ATP5ME ATP5PF ATP5PO ATP6V0D1 ATP6V1D ATP6V1G2 ATP8B2 ATPAF1 AUH AVPI1 AVPR1A B3GALT4 B3GNT6 B3GNT8 B4GALNT3 B4GAT1 BAD BAG2 BAG3 BAIAP2 BARX1 BARX2 BBOX1 BCAR3 BCAS1 BCHE BCKDHA BCL2 BCL2L2 BCL6 BCL7B BCO1 BDH2 BDKRB1 BEND5 BEST4 BEX3 BEX4 BHLHA15 BHMT2 BICD2 BLNK BLOC1S1 BLVRA BLVRB BMERB1 BMP3 BMP6 BMPER BMPR1A BMPR1B BNC1 BNIP3 BNIPL BOC BORCS6 BPIFB2 BRK1 BST1 BTC BTD BTF3 BTG2 BTNL3 BTNL8 C11orf86 C11orf96 C12orf57 C14orf132 C15orf62 C16orf54 C16orf89 C17orf78 C1QL1 C1QTNF2 C1QTNF4 C1QTNF7 C1orf115 C1orf116 C1orf21 C1orf210 C22orf39 C3orf18 C3orf70 C6orf132 C7 C8G C8orf88 CA1 CA11 CA2 CA7 CAB39L CACFD1 CACNA1C CACNA1H CACNB2 CADM2 CADM3 CADM4 CALCOCO1 CALD1 CALM1 CALML3 CALY CAMK1 CAMK2G CAMLG CAMTA2 CAND2 CAP2 CAPN13 CAPN14 CAPN9 CAPNS2 CARTPT CASQ2 CAST CASZ1 CAT CAV1 CAVIN1 CAVIN2 CBR1 CBR3 CBX6 CBX7 CBY1 CC2D2A CCDC106 CCDC107 CCDC146 CCDC159 CCDC69 CCDC85C CCDC9B CCKAR CCKBR CCL11 CCL2 CCL21 CCL25 CCL28 CCN5 CCNDBP1 CCNG1 CCNG2 CCNI CCR10 CCSER2 CD207 CD27 CD36 CD48 CD59 CD79A CD99 CDC42EP5 CDH19 CDHR2 CDHR3 CDHR5 CDIP1 CDKN1A CDKN2B CDO1 CDON CEACAM18 CEACAM20 CEBPD CELF2 CEP68 CERS3 CERS4 CES2 CES3 CFD CFL2 CGNL1 CH25H CHAC1 CHAD CHADL CHCHD10 CHL1 CHMP1B CHMP2A CHMP6 CHODL CHP2 CHRDL1 CHRM2 CHRM3 CHRNA3 CHST15 CHST5 CIART CIDEA CIDEC CILP CIMAP1C CIMAP2 CIPC CIRBP CITED2 CKB CKM CKMT2 CLCA1 CLCA2 CLCA4 CLDN15 CLDN17 CLDN5 CLDND1 CLEC10A CLEC3B CLIC3 CLIC4 CLIC6 CLIP1 CLIP3 CLIP4 CLMP CLTB CLTRN CLU CMA1 CNDP2 CNFN CNGA1 CNKSR2 CNN1 CNN3 CNR1 CNRIP1 CNTFR CNTN1 COL21A1 COL23A1 COL4A5 COL4A6 COL8A2 COLEC12 COMMD1 COPZ2 COQ9 CORO2B CORO6 COX4I1 COX5B COX6B1 COX7A1 COX7B COX7C COX8A COXFA4 COXFA4L2 CPA3 CPA4 CPB1 CPE CPEB2 CPEB4 CPED1 CPNE5 CPQ CPTP CPXM2 CRABP2 CRADD CRAT CRCT1 CREB3L3 CRELD1 CRIP2 CRISP3 CRISPLD2 CRNN CROT CRTAC1 CRTAP CRY2 CRYAB CRYBG2 CRYBG3 CRYL1 CSDE1 CSPG4 CSRNP1 CSRP1 CSRP2 CST3 CSTA CSTB CTDSP1 CTF1 CTIF CTNNA3 CTNNAL1 CTNNBIP1 CTSE CTSF CTSO CTTNBP2 CWH43 CXCL12 CXCL14 CXCL17 CXCR2 CYB5A CYB5D2 CYB5R1 CYB5R3 CYBRD1 CYP1A1 CYP27A1 CYP2C18 CYP2C9 CYP2D6 CYP2J2 CYP3A4 CYP4B1 CYP4F11 CYP4F12 CYP4F2 CYP4F22 CYRIA CYS1 CYSLTR1 CYSRT1 CYSTM1 CYTIP CYTL1 CZIB DAAM1 DAAM2 DAB1 DACT3 DAPK3 DAPL1 DAPP1 DBP DCAF11 DCAF5 DCLK2 DCN DCTN1 DCTN2 DCTN3 DDR2 DDX3Y DEFA5 DEFA6 DEFB131A DENND2A DENND2B DENND2C DERL3 DES DGAT1 DGKA DGKD DGKG DGLUCY DHDH DHRS1 DHRS11 DHRS12 DHRS4 DHRS4L2 DHRS7 DIP2C DIPK1A DIRAS1 DIRAS3 DISP1 DIXDC1 DLC1 DLG4 DMAC1 DMD DMKN DMPK DMRTA1 DNAAF9 DNAJB4 DNAJB5 DNAJB9 DNAJC18 DNAJC4 DNASE1 DNASE1L3 DOCK3 DPP4 DPP6 DPT DSC2 DSC3 DSG1 DSG3 DSP DST DSTN DTNA DTX3 DUOX1 DUOXA1 DUSP1 DUSP19 DUSP22 DUSP26 DUSP3 DUSP5 DUSP8 DYNAP DYNC1I1 DZIP1 EAF2 EBF4 ECHDC2 ECI2 ECM1 ECRG4 EDF1 EDN2 EDN3 EEF2 EEIG1 EFCC1 EFEMP2 EFS EGLN3 EGR1 EGR3 EHBP1L1 EHD2 EHD3 EID1 EIF1AY EIF1B EIF3F EIF3K EIF3L EIF4E3 EIF4EBP3 ELL2 ELOVL4 EMILIN1 EMILIN3 EML1 EMP1 EMP3 ENDOU ENHO ENPP3 ENPP7 ENTPD3 ENTPD5 EPB41L3 EPGN EPHA4 EPHA7 EPHX1 EPHX2 EPHX3 EPM2A EPN2 EPN3 EPS8L1 EPS8L2 ERICH4 ERLN ERRFI1 ESRRG ETFDH ETNPPL EVA1C EVC EVI5L EVPL EXOC6B EZH1 F13A1 FA2H FABP1 FABP2 FABP4 FABP5 FADS6 FAHD2B FAIM2 FAM107A FAM110B FAM110D FAM117A FAM124A FAM131A FAM13A FAM13B FAM149A FAM161B FAM162A FAM174A FAM177B FAM180B FAM20A FAM219B FAM229B FAM25A FAM3B FAM3D FAT2 FAT3 FAU FAXC FAXDC2 FBLN1 FBLN2 FBP1 FBP2 FBXL15 FBXL17 FBXL22 FBXL5 FBXL7 FBXO27 FBXO30 FBXO32 FBXO8 FBXO9 FBXW4 FBXW5 FCER1A FCGBP FCN1 FCRL5 FERMT2 FETUB FEZ1 FGF10 FGF2 FGFBP1 FGFR1 FGL2 FHL1 FHL5 FIBIN FILIP1 FIS1 FKBP5 FKBP8 FLG FLNA FLNC FLRT1 FMO2 FMO4 FMO5 FNBP1 FNDC4 FNDC5 FOLR2 FOS FOSB FOSL2 FOXD3 FOXE1 FOXF1 FOXF2 FOXN1 FOXN3 FOXO4 FOXP2 FRAT1 FRMD1 FRMD6 FRRS1L FRZB FTH1 FUCA1 FUNDC2 FUT6 FUT9 FUZ FXYD1 FXYD6 FYCO1 G6PC1 GAB1 GABARAP GABARAPL1 GABBR1 GADD45A GADD45B GADD45G GALE GALNT12 GALNT15 GALT GAMT GAP43 GAS1 GAS7 GAST GBA3 GBP6 GCNT2 GCNT4 GDPD2 GDPD3 GEM GFOD1 GFRA1 GFRA2 GFRA3 GGT6 GGTA1 GHR GHRL GID4 GINM1 GIP GJB2 GJB5 GJB6 GJC1 GKN1 GKN2 GLCCI1 GLI3 GLIPR2 GLOD5 GLP2R GLRX GLTP GLUL GNA11 GNA15 GNAI1 GNAO1 GNAZ GNG11 GNG12 GNG7 GNG8 GNMT GPA33 GPAT3 GPD1 GPD1L GPER1 GPM6A GPM6B GPR108 GPR15 GPR155 GPR157 GPR15LG GPR183 GPR25 GPR27 GPR87 GPRASP1 GPRASP2 GPT GPX3 GREM2 GRHL1 GRHL3 GRIK3 GRIK5 GRP GRPEL2 GRPR GSDMC GSN GSTA1 GSTA2 GSTA3 GSTA4 GSTM1 GSTM2 GSTM3 GSTM5 GUCA2A GUCA2B GUCY1B1 GYG1 GYPC GYS2 GZMM HACD1 HACD4 HACL2 HADH HADHA HADHB HAGH HAND2 HAS1 HBA1 HBA2 HBB HBP1 HCAR2 HCFC2 HDAC4 HDAC5 HDC HEBP1 HERPUD1 HHLA2 HIF3A HIGD1A HIPK3 HK1 HLF HMGCL HMOX1 HMOX2 HOMER2 HOMEZ HOPX HOXA2 HOXA4 HOXA5 HPGD HPSE2 HRCT1 HRH2 HSD17B2 HSD17B6 HSD17B8 HSPA2 HSPB1 HSPB2 HSPB3 HSPB6 HSPB7 HSPB8 HTR1B HYI ICAM3 ID1 ID3 ID4 IDNK IFI27L2 IFTAP IGFBP5 IGFBP6 IGFL1 IGIP IGL IGLL5 IGSF11 IGSF3 IGSF9B IKZF2 IL11RA IL16 IL17RC IL1A IL1RN IL20RB IL36A IL36RN IL6 IL6R ILK IMPA2 INAFM2 ING4 INKA1 INKA2 INMT INPP5A INPP5J INSYN1 IRAG1 IRF2BPL IRF4 IRX3 IRX4 ISCU ISG20 ISL1 ITGA1 ITGA7 ITGA8 ITGA9 ITGB1BP2 ITGB7 ITIH5 ITLN2 ITM2A ITM2B ITPKA ITPKB ITPR1 IVL JAM2 JAM3 JAZF1 JCHAIN JDP2 JMY JPH2 JSRP1 JUN JUNB JUND KANK1 KANK2 KAT2B KAT5 KATNAL1 KAZALD1 KCNA1 KCNA3 KCNA5 KCNB1 KCND3 KCNE2 KCNE4 KCNH2 KCNJ13 KCNJ15 KCNJ16 KCNK3 KCNK7 KCNMA1 KCNMB1 KCNN3 KCNQ4 KCTD11 KCTD15 KDM5D KDM8 KGD4 KHK KIAA0232 KIAA0513 KIAA1191 KIF1C KIT KLC4 KLF10 KLF15 KLF2 KLF4 KLF8 KLF9 KLHDC1 KLHDC2 KLHDC8B KLHL15 KLHL41 KLK11 KLK12 KLK13 KLRB1 KPRP KRCC1 KRT1 KRT13 KRT15 KRT20 KRT24 KRT4 KRT5 KRT6A KRT6B KRT6C KRT78 KRTAP3-2 LAMA2 LAMB2 LARP6 LAX1 LAYN LCE3A LCE3E LCT LDAF1 LDB1 LDB3 LDHD LDOC1 LEAP2 LEPR LGALS7 LGALS7B LGALS9B LGALS9C LGI3 LGI4 LHFPL7 LHPP LIFR LIMS2 LIN7B LIPF LIX1L LMBRD1 LMO1 LMO3 LMOD1 LNX1 LOC102724971 LONRF2 LPAR1 LPP LRAT LRCH2 LRIG1 LRP10 LRRC10B LRRC17 LRRC19 LRRC3 LRRC4 LRRC66 LRRK2 LRRN4CL LSP1 LSS LTB4R LTBP4 LTF LY6D LY6G6C LY6H LY9 LYNX1 LYPD3 LYRM7 LYVE1 MAB21L2 MAB21L3 MAB21L4 MADCAM1 MAF MAFF MAGEE1 MAGEH1 MAGI2 MAGI3 MAL MALL MALRD1 MAMDC2 MAOA MAOB MAP1A MAP1B MAP2K2 MAP3K3 MAP6 MAP7D1 MAPK10 MAPK3 MAPK4 MAPK7 MAPKBP1 MAPRE3 MAPT MARCHF2 MAST4 MATN2 MCAM MCC MCEE MDH1 ME1 ME3 MED11 MEF2D MEGF9 MEI1 MEIS1 MEIS2 MEP1A MEP1B METRNL METTL24 MFAP4 MFAP5 MFN2 MFSD2A MGAM MGLL MGST2 MGST3 MICALL1 MICOS13 MICU3 MID2 MIDEAS MIGA2 MINDY1 MITF MKNK2 MKRN2OS MKX MLLT11 MLN MLNR MME MMP28 MMRN1 MOAP1 MOB2 MOB3C MOCS1 MOCS2 MOGAT2 MON1A MORN5 MPC1 MPDZ MPI MPND MPP1 MPP2 MPP7 MPST MRAP2 MRGPRF MRPL33 MRPL34 MRPL54 MS4A10 MS4A18 MS4A8 MSRA MSRB3 MST1 MT-ND5 MT-ND6 MT1A MT1E MT1F MT1G MT1M MT1X MT2A MTFR1L MTMR10 MTSS2 MTTP MTURN MTUS2 MUC15 MUC21 MUC22 MXD1 MXD4 MXI1 MXRA7 MYADM MYEF2 MYH11 MYL6 MYL9 MYLK MYO1A MYO7B MYOC MYOCD MYOM1 MYORG MYOT MYRFL MYRIP MYZAP MZB1 N4BP3 NAAA NAALADL1 NACAD NACC2 NAGK NAGS NAP1L2 NAP1L5 NAT2 NAT8 NATD1 NBEA NCALD NCAM1 NCCRP1 NCOA1 NCOA4 NCS1 NDEL1 NDN NDRG1 NDRG2 NDRG4 NDUFA1 NDUFA11 NDUFA2 NDUFB10 NDUFB7 NDUFS4 NDUFS7 NDUFV3 NECAB1 NEFL NEGR1 NEU4 NEXN NFASC NFATC4 NFE2L2 NFIA NFIC NFIL3 NFIX NFKBIA NGB NGEF NHERF1 NHERF4 NIBAN1 NIBAN2 NICN1 NIPAL1 NIPAL4 NKIRAS1 NKX2-3 NKX3-1 NKX6-1 NKX6-2 NLRP6 NLRX1 NME4 NMRK1 NNAT NOP53 NOVA1 NPC1L1 NPPC NPR1 NPR2 NPTN NPTX1 NPTXR NPY NR0B2 NR1H2 NR1H4 NR2F1 NR2F6 NR3C1 NR3C2 NR4A1 NR4A2 NR4A3 NRG2 NRP2 NRTN NRXN3 NSG1 NSMCE3 NTAN1 NTN1 NTN4 NUCB2 NUDT22 NUGGC NXN NXPH3 OAT OCEL1 OGDH OGFRL1 OGN OLFM1 OLFML1 OLFML3 OSBPL1A OSBPL7 OSGIN1 OST4 OTC OTOP3 OTUD1 P2RX2 P2RY1 P2RY14 P2RY2 P3H2 PADI1 PAIP2 PAIP2B PALD1 PALLD PALM PALMD PAMR1 PAOX PAQR7 PARD6G PARVA PAX9 PBLD PBX1 PBX3 PBXIP1 PCDH7 PCDHGB7 PCDHGC3 PCK1 PCK2 PCOLCE2 PCP4 PCP4L1 PCSK2 PCSK7 PDCD4 PDE10A PDE1A PDE1B PDE2A PDE3A PDE4C PDE5A PDE7B PDE9A PDGFD PDIA2 PDILT PDK2 PDK4 PDLIM2 PDLIM3 PDLIM4 PDLIM7 PDXP PDZD2 PDZD4 PDZK1 PDZRN3 PDZRN4 PEBP1 PEBP4 PECR PEG3 PELI3 PENK PEPD PER1 PER3 PERP PEX11G PEX19 PFDN5 PGA3 PGA4 PGA5 PGAM1 PGC PGD PGLYRP3 PGM1 PGM5 PGRMC2 PHC1 PHF1 PHGR1 PHLDB3 PHLPP2 PHOX2A PHYH PHYHD1 PHYHIP PI16 PID1 PIERCE2 PIGR PIM1 PIM2 PIN1 PINK1 PIP4P2 PIP5K1C PITPNM2 PITPNM3 PITX1 PJA2 PKD1 PKD2 PKIA PKIB PKIG PKNOX2 PKP1 PLA2G10 PLA2G12B PLA2G2C PLA2G4C PLA2G5 PLAAT2 PLAC9 PLCD1 PLCD4 PLCL1 PLCXD1 PLCXD3 PLD1 PLEKHH3 PLEKHJ1 PLEKHM1 PLEKHO1 PLIN1 PLIN2 PLIN3 PLIN4 PLLP PLN PLP1 PLPP1 PLPP3 PLPP7 PLXNB3 PMM1 PMP22 PMVK PNCK PNLIPRP3 PNMA1 PNOC PNRC1 PODN POPDC1 POPDC2 POU2AF1 POU6F1 PPL PPM1A PPM1K PPM1L PPM1M PPP1CB PPP1R12A PPP1R12B PPP1R12C PPP1R14A PPP1R14D PPP1R1A PPP1R3C PPP1R3G PPP2R2C PPP2R3A PPP3CB PRADC1 PRAP1 PRDM1 PRDM16 PRDM8 PRDX2 PRDX5 PRELP PRH2 PRICKLE2 PRIMA1 PRKAA2 PRKACA PRKACB PRKAG2 PRKAR2B PRKCB PRKG1 PRKN PRMT2 PRNP PRPH PRR4 PRRT1 PRSS27 PRUNE2 PSAPL1 PSCA PSD PSKH1 PTCHD1 PTGDR2 PTGDS PTGER3 PTGER4 PTGFR PTGIS PTGR1 PTGS1 PTH1R PTK6 PTN PTPN13 PTPN21 PTPRS PTPRZ1 PTX3 PXMP2 PYGM R3HCC1 RAB11B RAB12 RAB1B RAB27A RAB30 RAB37 RAB38 RAB3A RAB5B RAB6B RAB9B RABAC1 RAET1E RAET1G RAET1L RAI2 RAMP1 RANBP9 RAP1A RARB RARG RARRES2 RASD2 RASGRP2 RASL11B RASL12 RASSF5 RBFOX2 RBFOX3 RBKS RBM24 RBP2 RBP7 RBPMS RBPMS2 RBSN RCAN2 RCBTB2 RCSD1 RDH12 RECK REEP1 REEP2 REEP6 REG3A REP15 RERG RERGL RETSAT RFLNA RFX2 RGMA RGMB RGS2 RGS4 RGS9 RHCG RHOB RHOF RHOJ RHOU RHOV RILP RING1 RIPK4 RMND5B RNASE1 RNASE4 RNASE7 RNASEK RNF11 RNF122 RNF141 RNF150 RNF167 RNF180 RNF185 RNF186 RNF217 RNF222 RNF223 RNF225 ROGDI ROR1 ROR2 RORA RORC RPL10A RPL13 RPL13A RPL15 RPL18A RPL21 RPL23A RPL27 RPL3 RPL32 RPL36AL RPL5 RPL9 RPLP1 RPRM RPS25 RPS3A RPS4Y1 RPS6 RPS9 RRAD RRAGA RRAS RSPO2 RSU1 RTL5 RTL8B RTL8C RUSC2 RWDD1 RXRA RXRG RYR2 S100A12 S100A14 S100A16 S100A2 S100A8 S100A9 S100B S100G S100P S1PR3 SACK1A SACK1C SALL2 SAMD4A SAR1B SASH1 SAT2 SATB1 SBDS SBSN SBSPON SCARA3 SCARA5 SCEL SCGB2A1 SCIN SCMH1 SCN7A SCNN1B SCNN1G SCP2 SCRN2 SCUBE1 SCUBE2 SDCBP2 SDR9C7 SEC11C SEC14L2 SEC23A SECISBP2L SECTM1 SELENBP1 SELENOK SELENOM SELENOP SELENOW SEMA4A SEMA6C SEMA6D SEPTIN1 SEPTIN10 SEPTIN5 SERP2 SERPINB1 SERPINB12 SERPINB13 SERPINB2 SERPINB3 SERPINB4 SERTAD1 SERTAD3 SETBP1 SFN SFRP1 SFRP5 SGCA SGCB SGCE SGF29 SGK1 SGSM3 SH3BGR SH3BGRL SH3BGRL2 SH3GL1 SH3GL2 SH3GLB2 SHBG SHF SHISAL1 SHMT1 SI SIDT2 SIGLEC11 SIRT2 SIT1 SIX2 SKP1 SLAIN1 SLAIN2 SLAMF7 SLC10A6 SLC12A6 SLC13A2 SLC15A1 SLC16A7 SLC16A9 SLC18A3 SLC22A17 SLC23A1 SLC25A12 SLC25A20 SLC25A23 SLC25A34 SLC25A4 SLC25A42 SLC25A6 SLC26A3 SLC27A4 SLC28A1 SLC28A2 SLC29A1 SLC2A12 SLC2A2 SLC2A4 SLC2A5 SLC35G1 SLC37A2 SLC37A4 SLC39A2 SLC3A1 SLC44A2 SLC46A1 SLC48A1 SLC49A3 SLC51A SLC51B SLC52A1 SLC5A1 SLC5A4 SLC5A5 SLC5A7 SLC5A9 SLC60A1 SLC67A1 SLC6A19 SLC6A4 SLC6A8 SLC7A3 SLC7A8 SLC7A9 SLC8A1 SLC8A2 SLC9A1 SLC9A4 SLC9A9 SLIT2 SLIT3 SLITRK3 SLMAP SLURP1 SMAD9 SMARCA2 SMARCD3 SMDT1 SMIM10 SMIM14 SMIM22 SMIM24 SMIM5 SMLR1 SMOC2 SMPD1 SMPD3 SMPDL3A SMPX SMTN SMYD1 SNAP29 SNCG SNRK SNRPN SNTA1 SNX1 SNX17 SNX21 SNX24 SNX33 SOBP SOCS2 SOCS3 SOD3 SORBS1 SORBS2 SOSTDC1 SOWAHA SOX15 SOX17 SOX21 SPACA9 SPAG16 SPAG4 SPAG7 SPARCL1 SPART SPEG SPINK2 SPINK5 SPINK7 SPINK8 SPON1 SPOP SPRR1A SPRR1B SPRR2A SPRR2D SPRR3 SPRYD3 SPTSSB SRF SRP14 SRPX SRSF5 SSBP2 SSC5D SSPN SSR4 SSTR1 ST3GAL3 ST6GALNAC1 ST6GALNAC6 STAP2 STARD9 STIM1 STK16 STK40 STMN2 STN1 STOM STON1 STRADB STUB1 STUM STX12 STX8 SUCLG1 SUCLG2 SULT1A1 SULT1A2 SULT1B1 SULT1C3 SULT2B1 SUN2 SURF1 SUSD2 SUSD4 SVIL SYDE1 SYDE2 SYNC SYNE1 SYNGR1 SYNM SYNPO2 SYNPO2L SYTL1 SYTL5 TAB2 TAC1 TAC3 TACC1 TACR2 TACSTD2 TADA2B TAFA4 TAGLN TAGLN3 TAMALIN TAX1BP3 TBC1D1 TBC1D10A TBC1D17 TBC1D22A TBKBP1 TBX10 TCEA2 TCEA3 TCEAL1 TCEAL2 TCEAL3 TCEAL4 TCEAL7 TCF21 TCF7L1 TCN1 TCP11L2 TDP2 TEAD1 TEAD3 TECPR2 TEF TENT5A TENT5B TENT5C TESK2 TFF1 TFF2 TGFB1I1 TGFBR3 TGM1 TGM3 TGM5 THBD THRB THSD4 TIAM1 TICAM1 TIMP3 TIMP4 TINCR TINF2 TIPARP TIPE1 TIPE3 TKFC TLE2 TLE4 TLE5 TLN1 TLR3 TM4SF20 TM4SF5 TM6SF2 TM7SF2 TMED6 TMEM100 TMEM120A TMEM134 TMEM150B TMEM154 TMEM171 TMEM220 TMEM236 TMEM238L TMEM240 TMEM245 TMEM25 TMEM252 TMEM253 TMEM255A TMEM256 TMEM35A TMEM37 TMEM38A TMEM40 TMEM47 TMEM54 TMEM59 TMEM59L TMEM79 TMEM82 TMEM8B TMEM92 TMOD1 TMOD2 TMPRSS11A TMPRSS11B TMPRSS11D TMPRSS11E TMPRSS11F TMPRSS15 TMT1A TMTC1 TMX4 TNFRSF13B TNFRSF17 TNFRSF1A TNFSF12 TNS1 TNS2 TNXB TOB2 TOLLIP TOM1 TOM1L2 TOMM7 TOR1AIP1 TOX TOX2 TP53I3 TP53INP2 TP63 TPD52L1 TPM1 TPM2 TPRG1 TPRG1L TPSAB1 TPSB2 TPSD1 TPSG1 TREH TRIM29 TRIM40 TRIM50 TRIOBP TRIP10 TRPC1 TRPC4 TRPS1 TSC22D1 TSC22D2 TSC22D3 TSHZ1 TSHZ3 TSPAN18 TSPAN2 TSPAN7 TSPO TSPYL1 TSPYL2 TSR3 TST TTC22 TTC23 TTC28 TTC36 TTC9 TTLL11 TTLL7 TUB TUBA1A TUBAL3 TUBB2A TUBB4A TUBB6 TUBG2 TUSC1 TUSC2 TWIST2 TXN2 TXNDC11 TXNDC15 TXNDC5 TXNIP TZMP1 U2AF1L4 UBAP1 UBC UBE2E2 UBE2G1 UBE2J1 UBE2QL1 UBL3 UBXN1 UBXN6 UFSP2 UGT1A1 UGT1A10 UGT1A7 UGT2A3 UGT2B15 UGT2B17 UGT2B7 UMAD1 UNC45B UPK1A UQCR10 UQCR11 UQCRC1 UQCRC2 UQCRHL UQCRQ UROD USH1G USP2 USP9Y UST VAMP2 VAMP8 VAT1L VCL VDAC2 VEGFB VEGFD VILL VIP VIPR2 VIT VLDLR VPS13D VPS35L VPS51 VSIG1 VSIG10L VSIG2 VSIR VSTM4 WASF1 WASF2 WBP1 WBP2 WDR13 WDR47 WDTC1 WFDC1 WFDC12 WFS1 WLS WNT4 WNT9A WSCD2 WWTR1 XCL2 XDH XK XKR8 XPA XPNPEP2 XYLT2 YOD1 YPEL3 YPEL5 ZBED2 ZBTB16 ZBTB22 ZBTB4 ZBTB47 ZBTB7B ZBTB7C ZCCHC24 ZEB1 ZER1 ZFAND2B ZFAND5 ZFP36 ZFP36L1 ZFPM2 ZFYVE1 ZFYVE21 ZG16 ZHX3 ZNF185 ZNF219 ZNF25 ZNF331 ZNF358 ZNF365 ZNF385B ZNF426 ZNF467 ZNF471 ZNF488 ZNF580 ZNF688 ZNF750 ZNF844 ZNF853 ZNRF1 ZSCAN18 ZSCAN26 ZSCAN31 ZZEF1
Column: Table1.XLSX-Sheet1-Unnamed_1
Caption: Click here for additional data file

Genes (132): ABCC1 ABHD12 ACACA ACSL3 ACSL4 ACVR1B AIFM1 AIFM2 ALOX5 ATG13 ATG16L1 ATG3 ATG5 ATG7 ATM AURKA BACH1 BAP1 BID BRD4 CARS1 CDH1 CDKN2A CISD2 COQ2 CS CTSB CYBB D2HGDH DLD EGLN2 EHMT2 EIF2AK2 EIF4A1 ELAVL1 EMC2 ERN1 FADS2 FANCD2 FH FOXM1 FTL FXN G6PD GABPB1 GCH1 GCLC GCLM GDF15 GSS HELLS HIF1A HMGB1 HNF4A HNRNPA1 HRAS HSBP1 HSF1 HSPA5 IDH1 IREB2 ITGA6 ITGB4 ITGB8 KDM3B LAMP2 LATS1 LONP1 MAP3K5 MAPK1 MAPK8 MAPK9 MDM2 MIF MTDH MTOR MYB NCOA3 NF2 NFS1 NRAS OTUB1 PANX1 PARK7 PCBP2 PHKG2 PIK3CA PML POLG PRC1 PRKAA1 PSAT1 RAB7A RB1 RELA RNF113A RNF20 RPL8 SAT1 SCD SIRT1 SLC11A2 SLC1A5 SLC39A14 SLC39A8 SLC3A2 SLC40A1 SLC7A11 SMAD3 SNX4 SOD2 SP1 SQLE SQSTM1 SRC STAT3 STMN1 TFAM TFAP2A TFRC TGFBR1 TLR4 TNFAIP3 TP53 TPD52 USP7 VDAC1 VDAC3 VHL WDR76 WIPI2 YWHAE
Column: Table3.XLSX-Sheet1-Supplementary_Table_3_Differentially_expressed_ferroptosis-related_genes_FRGs_in_GC_tissues_compared_with_adjacent_normal_tissues
Caption: Click here for additional data file

Genes (54): ACACB ACO1 ACSF2 ACSL5 AHCYL1 AKR1C1 AKR1C2 AKR1C3 ALDH3A1 ALDH3A2 ALOX12 ALOX15B ANGPTL4 ATF3 ATF4 ATG4D CAV1 CDKN1A CDO1 CHAC1 CHMP6 CRYAB DPP4 DUOX1 EMP1 FBXL5 FTH1 GABARAPL1 HBA1 HMOX1 HSPB1 ISCU JUN MAPK3 MAPT MFN2 MT1G NCOA4 NFE2L2 PEBP1 PGD PLIN2 PLP1 PRDX5 PRKAA2 PRNP SAT2 SCP2 SLC2A4 SMPD1 TP63 VDAC2 ZEB1 ZFP36
Column: Table3.XLSX-Sheet1-Unnamed_1
Caption: Click here for additional data file

Paper: PMC8710671
